Paper: PMC9822106 (part 161 of 178)
Source: Rummagene, which extracts columns of genes from supplementary tables. Genes are given as human symbols even where the study used another organism, and not in the table's order.

Column: pcbi.1010761.s009.xlsx-Fib_GEMs-V3521
Genes (15): ATF7IP, GJB2, ZNF624, MTHFSD, DIAPH2, TPCN2, C10orf95, SNRK, COL1A2, BTG2, NTHL1, CARD11, MBD5, KLHL25, SLC33A1

Column: pcbi.1010761.s009.xlsx-Fib_GEMs-V3522
Genes (16): DOCK9, SIRPA, AMT, PTPRS, RAP2C, RIPK2, APBB1, HIC2, LCOR, PPP1R21, EMP1, SLC30A7, MRPL38, GPR183, GDPD5, TRIM73

Column: pcbi.1010761.s009.xlsx-Fib_GEMs-V3523
Genes (17): FAM43A, ADCK1, RGS4, CEP128, ATM, SPNS3, ZNF18, AGAP6, SORBS2, CYBRD1, USP9X, CAV2, TMEM168, ZNF641, TRAPPC14, PCED1B, SLC25A35

Column: pcbi.1010761.s009.xlsx-Fib_GEMs-V3524
Genes (17): POC1B, CCPG1, PLK2, UFL1, B3GNT2, PHF7, PTPN22, S100A13, CABP4, LUM, MYCL, GPX1, OTUD7B, ZBTB10, CD24, ELK4, ZNF816

Column: pcbi.1010761.s009.xlsx-Fib_GEMs-V3525
Genes (18): SIK3, VCL, ELMO2, DSP, RFESD, SPRR2E, DHX57, DPYD, PSEN1, SOCS3, SIT1, IL11RA, FANCB, PIGG, MAP3K7CL, COL6A2, CPAMD8, DBF4B

Column: pcbi.1010761.s009.xlsx-Fib_GEMs-V3526
Genes (17): TIGD7, LY6D, FST, DDX60L, MMS22L, SLC30A7, CFB, CAPG, PLAGL1, BLTP3B, SLC25A53, KANSL1, DGCR2, TSGA10, JAK3, ZRSR2, TLR5

Column: pcbi.1010761.s009.xlsx-Fib_GEMs-V3527
Genes (16): ZBTB24, MMAA, SMNDC1, PPP6R3, PTGR3, NGLY1, DSG3, RPRD1A, EPHA4, CAMKK2, RAPGEF1, OAS1, RIF1, HELZ, SGSH, MME

Column: pcbi.1010761.s009.xlsx-Fib_GEMs-V3528
Genes (16): SPN, PAPPA, ABHD18, BACH1, BACE2, TCP11L2, DENND3, HENMT1, FAM184B, CMKLR1, TAF6L, PECR, SNX29, LRRC27, PATL2, NEMP2

Column: pcbi.1010761.s009.xlsx-Fib_GEMs-V3529
Genes (16): ZNFX1, ALS2, INSR, CES1, GLMN, MAST3, NABP1, SEC23IP, SOX9, SLC1A7, RPA4, RAB27A, UBASH3B, CDC14A, EIF4E3, APOL3

Column: pcbi.1010761.s009.xlsx-Fib_GEMs-V3530
Genes (15): AKT2, ST6GAL1, SGIP1, AP5B1, PIGG, ZNF282, SIPA1L3, ARHGAP26, LAMP3, DYNC1LI2, ZBTB44, NDE1, AGFG1, CXCR3, EAF2

Column: pcbi.1010761.s009.xlsx-Fib_GEMs-V3531
Genes (15): PLEKHN1, PLAGL1, TFEB, NAA25, LMTK2, EP300, CENATAC, UBLCP1, CLEC2D, TNF, ZCCHC2, TCEANC2, CENPT, OGG1, SLC38A10

Column: pcbi.1010761.s009.xlsx-Fib_GEMs-V3532
Genes (14): NUP50, ZNF431, BEND7, CCDC159, TUBD1, CEP128, CASS4, SAMD9, TRIM14, TUBA1B, KLHL27, RECQL, ZNF583, SENP3

Column: pcbi.1010761.s009.xlsx-Fib_GEMs-V3533
Genes (18): HIPK2, KCTD7, DHX8, ODAD3, AGL, UXS1, TBKBP1, CLEC4A, KLHL28, TTC33, MAPRE2, ARMCX5, FMO4, COL5A1, CAV2, RAB30, ZNF518B, ZNF394

Column: pcbi.1010761.s009.xlsx-Fib_GEMs-V3534
Genes (15): MROH8, H2AC8, IRF8, SLC51A, MAP3K12, LY96, CNN3, THAP6, RAP1GAP2, APCDD1, TMED5, STAP1, EHMT2, STRBP, POU3F1

Column: pcbi.1010761.s009.xlsx-Fib_GEMs-V3535
Genes (17): FAR1, PTTG1, IL2RB, CCN2, PRPF18, WNT5A, PPP6R1, ACSL1, RGS5, HERC3, PITX1, CATSPERG, C19orf33, NID1, PLEKHA1, PXDN, ZNF595

Column: pcbi.1010761.s009.xlsx-Fib_GEMs-V3536
Genes (16): CASC3, COL6A1, TGFBR1, H2AC25, CPM, TIGD1, SNTB1, ZNF296, CCDC170, RBM26, LAYN, POU3F1, HFE, NPAT, ANKRD36, AMIGO2

Column: pcbi.1010761.s009.xlsx-Fib_GEMs-V3537
Genes (17): RND1, NPDC1, GOLGA8B, YPEL4, PELI3, BANP, SP4, SFI1, SNX27, COL1A2, PTAFR, RNF24, BLOC1S6, PRKX, ACCS, SCPEP1, RCOR1

Column: pcbi.1010761.s009.xlsx-Fib_GEMs-V3538
Genes (17): FCHSD2, ETFDH, ZHX2, STK39, TRAPPC11, PHKG1, FDXACB1, TUG1, BCAM, ATXN1, LIG4, NQO1, LRRK2, IGFBP5, MIDEAS, ZNF786, ATP6V1A

Column: pcbi.1010761.s009.xlsx-Fib_GEMs-V3539
Genes (12): QSOX1, PARP4, TMOD1, UBR1, C1QA, TRMT10C, AKT3, SHLD1, AREL1, DPT, GON4L, SCN9A

Column: pcbi.1010761.s009.xlsx-Fib_GEMs-V3540
Genes (14): ATOSA, MEF2D, ZNF736, TBCCD1, AMPD3, E2F5, SVIL, SGSH, ZNF397, DCN, FBXL4, CLSTN1, BTN3A3, ARHGAP24

Column: pcbi.1010761.s009.xlsx-Fib_GEMs-V3541
Genes (15): DENND6A, RAB30, SLC25A20, HAS1, DYNC2I1, SIDT2, TIMP1, ANKRD27, ZNF77, BCL3, KAT2B, TPCN1, CCL19, FKBP11, ARAP1

Column: pcbi.1010761.s009.xlsx-Fib_GEMs-V3542
Genes (16): FUT8, TNKS2, COQ7, ELL, ZNF550, ZNF841, DGAT2, NECTIN2, WASHC4, PTER, FCRLB, CDK5RAP1, ZNF320, HHEX, CARS2, ZNF808

Column: pcbi.1010761.s009.xlsx-Fib_GEMs-V3543
Genes (16): DUSP10, FYCO1, GZMK, SLC38A12, NF1, LUM, ELK4, POLG, LYNX1, DMKN, GADD45A, SYT5, SLC25A26, S100A14, GPHRB, ARPIN

Column: pcbi.1010761.s009.xlsx-Fib_GEMs-V3544
Genes (16): CHIC1, LYRM9, SOX9, EPS8L1, AHNAK2, VAV3, TAOK1, INKA2, DENND4A, ZNF181, TRIM59, NADK, KCTD21, SETDB2, ZDHHC7, GOLPH3

Column: pcbi.1010761.s009.xlsx-Fib_GEMs-V3545
Genes (18): NAAA, IFIT5, GK5, VHL, LY6D, GRHL1, G0S2, IGFBP6, CRCP, RAMP2, SYNM, RAPGEF1, BRF1, TUT1, DES, XBP1, RELCH, FANK1

Column: pcbi.1010761.s009.xlsx-Fib_GEMs-V3546
Genes (18): STIM2, MCM3, LCN2, CALML3, RIPK2, IVNS1ABP, OMA1, ZBTB1, NUDT19, PCED1B, B3GALT4, ZNF124, CCL28, GRHL1, BCL2L1, NOP9, ZNF544, SETD6

Column: pcbi.1010761.s009.xlsx-Fib_GEMs-V3547
Genes (18): ADM, SGSM3, MSRB1, NLRP12, SMIM1, CDKN2D, TEPSIN, SLC27A3, RUBCN, LHPP, SAXO6, CFAP410, RNF168, PAQR8, VPS45, SLFN13, ANXA3, AFF3

Column: pcbi.1010761.s009.xlsx-Fib_GEMs-V3548
Genes (17): FAM217B, KDM6B, SLF1, NSUN6, GARRE1, CSF1R, NCOA7, TGFBR3L, FHIP2B, SERPINB5, ZNF14, CREBBP, C2orf68, TACC3, KLHDC7B, COX18, SEMA4F

Column: pcbi.1010761.s009.xlsx-Fib_GEMs-V3549
Genes (14): FBXW8, FBXO44, MMP9, MBTD1, ZBTB43, TUBB2A, PLCH2, SNAI1, CCL23, MDC1, LAMB2, TMPRSS2, RBSN, MEMO1

Column: pcbi.1010761.s009.xlsx-Fib_GEMs-V3550
Genes (16): CLEC2D, CTSB, TMEM140, ZNF778, CD19, SLC9A9, CAV2, ARHGEF7, ALDOC, PRSS8, ANKRD49, PKIG, PDGFRB, ERCC6, TCF7, HIRA

Column: pcbi.1010761.s009.xlsx-Fib_GEMs-V3551
Genes (16): PATL2, SENP3, ATP8B4, IRAG1, ESCO1, CXCL3, DOP1A, CNOT10, TMEM33, MIGA1, KDM6A, MYADM, TGM2, GCLM, SKIC2, TFCP2

Column: pcbi.1010761.s009.xlsx-Fib_GEMs-V3552
Genes (15): TAF13, PDE4DIP, TSC22D2, ZMAT1, SRGAP2C, EFHC1, NFATC2, MLLT3, MED23, FAM110A, NOTCH1, AP3S2, PPP1R3D, KIAA0319L, PECAM1

Column: pcbi.1010761.s009.xlsx-Fib_GEMs-V3553
Genes (16): LRG1, ATXN2, MCOLN2, ST8SIA4, ANKHD1, RGS2, RBM10, ZNF738, THEM4, TCAF2, BEND7, CD4, GABPB2, VPS33B, FRAT2, SFSWAP

Column: pcbi.1010761.s009.xlsx-Fib_GEMs-V3554
Genes (19): RIC8B, BACH1, EGR1, LEPR, ENG, FNDC3B, UBR1, ZNF74, SEC23IP, PRKCE, SLC8B1, TCEANC2, RBP5, CXCL3, STARD9, AGPAT3, NAP1L5, BAMBI, F5

Column: pcbi.1010761.s009.xlsx-Fib_GEMs-V3555
Genes (15): ABCB4, BMI1, ZNF277, S100A8, MPPE1, PIK3CD, ARMC2, CNOT11, STX16, UFL1, NOTCH1, PTX3, RFX5, BRD3, FIZ1

Column: pcbi.1010761.s009.xlsx-Fib_GEMs-V3556
Genes (19): GCA, TUBD1, TMEM135, FAM169A, GAB3, ZBTB40, ZNF432, HIRA, OAS3, CEP350, AGAP9, CEP250, RBM48, SLC25A36, ADAT1, TRERF1, TAPT1, PLEKHG3, GPR137B

Column: pcbi.1010761.s009.xlsx-Fib_GEMs-V3557
Genes (15): PRRT3, MRPS31, STK11, RAB11FIP2, PRKAR2B, ADAMTS10, COL18A1, CYB5R5, CLU, CCNYL1, AGTPBP1, PKN2, EXD3, NFATC2, ZNF317

Column: pcbi.1010761.s009.xlsx-Fib_GEMs-V3558
Genes (18): MAP3K1, EIF2AK3, CLEC12A, MIA2, OSGEPL1, HENMT1, ARIH1, SFT2D2, ME2, HAUS2, SLC45A3, SPATA20, TMEM143, PLEKHA2, CLIC3, PCDH9, KRT19, AKR1C1

Column: pcbi.1010761.s009.xlsx-Fib_GEMs-V3559
Genes (15): WDR5B, USP21, MFAP5, CHRNE, METTL4, GKAP1, RNF113A, RASSF4, ERCC5, TRMT2B, METAP1D, SCAI, CES1, PIM2, FBXL5

Column: pcbi.1010761.s009.xlsx-Fib_GEMs-V3560
Genes (17): TUBGCP4, LAMC2, BORCS5, ABCA1, STAT6, ZNF778, STAT2, MAFB, TGFBRAP1, TNFAIP2, RESF1, H4C8, LIN7A, POLK, APMAP, ANPEP, PLXNA3

Column: pcbi.1010761.s009.xlsx-Fib_GEMs-V3561
Genes (16): PLAUR, PLAGL2, ZNF273, RNF113A, SCO2, ZNF665, POMC, DENND2C, C3AR1, ZBTB22, SLC15A4, REL, C11orf71, MTREX, DGLUCY, JARID2

Column: pcbi.1010761.s009.xlsx-Fib_GEMs-V3562
Genes (18): OXNAD1, PCED1B, MRNIP, DENND6B, FIBIN, ADAT2, NHERF2, ZNF687, FBXO34, CCDC88A, H2AC25, MIGA2, RETREG3, ING5, TMT1A, TGFBR3L, APOA1, GPR162

Column: pcbi.1010761.s009.xlsx-Fib_GEMs-V3563
Genes (17): PRR14L, ZNF514, TNFSF13B, ABCA1, ZNF234, ZSCAN12, NOSTRIN, ZBTB22, PROCA1, TVP23C, PRKACA, CERT1, AP5Z1, MIS18BP1, TPRN, ANXA3, LTC4S

Column: pcbi.1010761.s009.xlsx-Fib_GEMs-V3564
Genes (16): NPIPB5, NUAK1, KMT5C, LATS1, BHLHE40, GRK3, SRRT, EPS8L1, LRRC8C, PFKFB3, FAM217B, ZNF816, CWF19L1, ADAMTS1, XAB2, SARDH

Column: pcbi.1010761.s009.xlsx-Fib_GEMs-V3565
Genes (16): ICAM1, SLC25A37, ECM2, TNFRSF21, ACOX1, CFL2, CARF, STAT6, MCM9, EPB41, WDFY3, DNAH1, IFRD1, PPM1L, BCL11A, TOPORS

Column: pcbi.1010761.s009.xlsx-Fib_GEMs-V3566
Genes (17): DPYSL2, STAT4, SFN, ZNF528, GHRL, AP4E1, HIRA, SLPI, BPGM, STAG1, RELCH, SPHK2, DUS2, IFI30, CSTF2T, THADA, BCAS4

Column: pcbi.1010761.s009.xlsx-Fib_GEMs-V3567
Genes (17): NHLRC4, DYNLT2, SPOPL, STRN4, EDEM1, ZNF587B, PELI3, TNFRSF18, ZNF398, FAM219B, SPRR2A, ORC4, TRIM35, ZFC3H1, GPATCH2L, QRICH1, ZNF414

Column: pcbi.1010761.s009.xlsx-Fib_GEMs-V3568
Genes (19): PFKFB4, ZNF684, ZNF808, METTL17, SMIM5, TSHZ3, PRRT3, MTREX, ZNF554, CEBPB, ARHGEF6, TMLHE, TMEM120B, ZFP90, SERPINH1, EDN1, NUFIP2, ABCA5, NAALADL1

Column: pcbi.1010761.s009.xlsx-Fib_GEMs-V3569
Genes (15): ATP9B, ITGAE, PMP22, FCGR2A, BATF, MFSD11, G2E3, PRDM1, PSCA, SMAD5, NUP43, AKTIP, CEBPA, OBI1, TBC1D31

Column: pcbi.1010761.s009.xlsx-Fib_GEMs-V3570
Genes (14): SLC8B1, ZNF527, PLPPR2, SLC2A13, MROH8, ZNF225, CDK10, LRRN3, PCNX2, NAB1, SETX, ALG6, ZCCHC10, SRD5A3

Column: pcbi.1010761.s009.xlsx-Fib_GEMs-V3571
Genes (16): FEM1B, TCF20, MAGEH1, OMA1, ZDHHC6, KDM6A, ATP13A2, ZNF184, CENPT, MTMR3, ZNF844, TSPYL2, GPALPP1, TP53INP1, TNFRSF11B, ADAM15

Column: pcbi.1010761.s009.xlsx-Fib_GEMs-V3572
Genes (17): CCL4, NPRL2, RELT, GSN, DOCK11, CORO7, EXOG, NCF4, STRADA, SFXN3, INAFM1, KPNA2, LRRC37B, LETM2, WDR54, ZNF765, CLCN7

Column: pcbi.1010761.s009.xlsx-Fib_GEMs-V3573
Genes (18): RANGRF, STK26, VAMP4, C2CD5, NAP1L2, FRMD4B, RCBTB1, FEZ1, CXXC5, UBE2S, PDK1, PBX3, IDO1, ATXN7, FNDC1, ITPR1, OSCAR, CENATAC

Column: pcbi.1010761.s009.xlsx-Fib_GEMs-V3574
Genes (14): PBX3, SSBP2, AGFG1, AP1S3, GPD2, ATR, NPRL3, NACA2, SERPINB9, RNF4, LENG8, ZNF589, STX17, IL18R1

Column: pcbi.1010761.s009.xlsx-Fib_GEMs-V3575
Genes (16): SERPINE2, GPATCH1, CRABP2, FBXO32, NGDN, CTBS, NUDT16, CHRNB1, AEBP1, AFF3, MAST3, PTN, NAIF1, AKT3, SOCS7, MTM1

Column: pcbi.1010761.s009.xlsx-Fib_GEMs-V3576
Genes (17): TAPT1, ZNF570, SLCO2A1, NTNG2, SLC38A7, ZNF397, ZNF280D, ZNRF2, CHD3, APCDD1, ANKRD52, SELL, EIF3C, ANGEL2, TCF7L2, UGCG, ZNF394

Column: pcbi.1010761.s009.xlsx-Fib_GEMs-V3577
Genes (17): TOP2B, ARMCX3, ZNF439, GCA, TMEM191C, SP2, MBNL3, ZNF518A, MYO1F, USP47, ZNF275, NBR1, DHX37, RPS6KC1, ZBTB22, SERPINE1, KCNMB3

Column: pcbi.1010761.s009.xlsx-Fib_GEMs-V3578
Genes (16): SNRNP48, HIC2, IFIT1, NCOA2, ANGPTL4, SRD5A3, IFFO1, LPL, MIDN, FBXW11, CCR2, SP2, KLF4, ZNF101, VPS45, PCNX2

Column: pcbi.1010761.s009.xlsx-Fib_GEMs-V3579
Genes (16): SLPI, SCAMP1, ZNF687, KDM2B, P2RY11, ATG13, IL18R1, MPZ, TIGD7, RNF216, DGAT2, NEU3, CUL3, LPCAT4, LHPP, ZNF441

Column: pcbi.1010761.s009.xlsx-Fib_GEMs-V3580
Genes (17): VPS52, CEP57, PRSS27, DGCR6, RDH11, IRGQ, ADPRM, TOGARAM1, ZNF546, CALHM2, LGALS8, CRTC1, ACTN1, TRAF3, PLK2, FAM24B, GUCY1A1

Column: pcbi.1010761.s009.xlsx-Fib_GEMs-V3581
Genes (17): PTER, TGFB3, PROSER3, BDP1, LTO1, MUC1, GPR82, EID2B, CXCL16, BCOR, SMNDC1, ZNF445, BAZ2B, KDM1B, POC5, BLOC1S6, ENPP5

Column: pcbi.1010761.s009.xlsx-Fib_GEMs-V3582
Genes (16): C11orf96, EZH1, ITPR1, MITF, HSPBAP1, PLBD1, SELENOO, DOP1A, DLG4, ZC3H6, NGLY1, ZFP62, MEI1, CCL3, GMFB, MTSS1

Column: pcbi.1010761.s009.xlsx-Fib_GEMs-V3583
Genes (16): FXYD3, HDIP1, SGTB, LGALS7, CAVIN3, ARK2N, TMEM244, CAAP1, ABCA4, SOAT1, VPS37B, PDE6B, MEOX1, STK36, IER5L, KCTD2

Column: pcbi.1010761.s009.xlsx-Fib_GEMs-V3584
Genes (17): JADE2, CCP110, FBXO3, ITPKB, TNK2, GABPA, ZNF641, CREBZF, AGPAT3, UBXN11, COL6A3, MGLL, LGALS1, ZNF821, RNF157, NOL10, CST7

Column: pcbi.1010761.s009.xlsx-Fib_GEMs-V3585
Genes (14): JARID2, RTKN2, NAA16, C1orf56, PRKAR2B, ZCCHC18, NAIF1, KRT86, UBE2W, TMED8, ZNF251, LTN1, SULT1A1, SLC2A4RG

Column: pcbi.1010761.s009.xlsx-Fib_GEMs-V3586
Genes (16): KCTD7, GPM6B, GDF15, FAM193B, HOXB2, HMBOX1, ITCH, TTPAL, SLITRK4, SMG6, TNFSF10, BTBD7, CALML5, CPAMD8, MUC1, BORCS6

Column: pcbi.1010761.s009.xlsx-Fib_GEMs-V3587
Genes (16): TUBB, TUBB2A, CRIM1, ZNF569, SNIP1, ACSL4, IRAK3, MORC3, LRRC8B, ARID3B, LENG8, TUBD1, SENP6, MACIR, CNOT4, CPEB2

Column: pcbi.1010761.s009.xlsx-Fib_GEMs-V3588
Genes (16): ELF4, DNAJC27, STARD3, PHLPP2, TRIM59, NPEPPS, ZNF273, PHLDA1, CNOT4, RNF103, ZNF675, NXPH4, WHAMM, LPCAT1, ACE, ZNF526

Column: pcbi.1010761.s009.xlsx-Fib_GEMs-V3589
Genes (15): HERC3, TIRAP, H1-0, KCNN4, RPUSD2, PCMTD2, NBPF19, ENDOV, AGAP9, IVNS1ABP, SH3TC1, FRAT1, CFB, PANK4, BEX3

Column: pcbi.1010761.s009.xlsx-Fib_GEMs-V3590
Genes (16): EPHA2, LIN37, MEPCE, LIMS2, FBN1, SLC30A4, LENG8, PILRB, SPMIP4, NFX1, RGPD5, KRT6A, KIF1B, NR2F2, PROCA1, IQCB1

Column: pcbi.1010761.s009.xlsx-Fib_GEMs-V3591
Genes (17): SLC26A11, COX7A1, GNS, POSTN, ARHGEF40, ARK2C, NR2F1, SPINT2, STS, CNPPD1, UCHL1, LY6G5C, ZNF638, NPEPL1, NCALD, CCDC28A, TSPAN4

Column: pcbi.1010761.s009.xlsx-Fib_GEMs-V3592
Genes (16): ZCCHC7, BAG3, PRIMPOL, SESN3, AKNA, UACA, ZFYVE16, H4C16, IRAK4, TUBB2B, GPBAR1, STAT5A, MOSPD2, MYLK, COA6, MYL9

Column: pcbi.1010761.s009.xlsx-Fib_GEMs-V3593
Genes (18): RAPGEF2, GPD2, ITIH5, CLDN11, PMEPA1, STK26, ADGRE1, CD247, MCOLN1, DYNLL2, PDK4, HEY1, DBT, ZFP91, FBXL4, TLK1, MPZL3, WDR54

Column: pcbi.1010761.s009.xlsx-Fib_GEMs-V3594
Genes (16): ZNF248, GTPBP10, EPG5, KRT5, ABHD3, FBXW11, ATP7A, CYB5D1, ZNF266, SKIC3, CTSD, NIPAL3, GRAMD4, PALM, CTSL, GAB3

Column: pcbi.1010761.s009.xlsx-Fib_GEMs-V3595
Genes (17): KDM5C, TMEM191B, CPA5, PKIG, LGALS3BP, HFE, MRPS31, CYP27A1, SLC16A4, SLC2A4RG, SETD6, DHX8, GBA2, SIMC1, HOXD9, HAUS2, PARP8

Column: pcbi.1010761.s009.xlsx-Fib_GEMs-V3596
Genes (16): EML4, SOD2, CAPN10, PTGS1, LRRC8B, ZNF236, SLC25A42, CCNK, MBTD1, TMEM209, RPUSD2, AP1M1, CCNA2, ZNF28, PHLDB3, PDIK1L

Column: pcbi.1010761.s009.xlsx-Fib_GEMs-V3597
Genes (17): ZNF528, SAMSN1, NADSYN1, HDAC10, ZNF652, HEY1, EML3, HSPH1, IFITM1, BMF, SRRT, ZNF417, PABPC1L, CUL4B, CCNL2, SULT1B1, ZMYND11

Column: pcbi.1010761.s009.xlsx-Fib_GEMs-V3598
Genes (17): MMP10, ZC3H4, C3AR1, SENP6, CHD3, YPEL1, CNNM3, NAF1, FKBP15, TRERF1, AGPAT3, SLC7A5, NFIB, HOOK3, SLC5A3, TMEM161B, PURA

Column: pcbi.1010761.s009.xlsx-Fib_GEMs-V3599
Genes (19): IRAK3, C5orf63, ATG9B, C11orf21, DIP2B, ZNF236, TANGO2, CDH13, RAB3GAP2, CDK12, KCNE1, LEMD3, TUBB4B, MITF, ENPP4, ZNF708, PXDN, TCTA, GLIPR2

Column: pcbi.1010761.s009.xlsx-Fib_GEMs-V3600
Genes (17): TTC31, PROSER3, PROCA1, CLASP2, FAM111A, ZNF468, BANP, ANO6, ZNF587, MLXIP, CCDC71L, AGGF1, KPNA2, ZNF569, LENG1, SETD6, VPS52

Column: pcbi.1010761.s009.xlsx-Fib_GEMs-V3601
Genes (17): TYK2, SLC35A3, S1PR2, ZNF552, KLHL18, TYW1B, NEDD9, SLA, THAP12, FAM13B, TMX3, FAM174B, CCNG2, AQP9, FBXO46, JAK2, AP5B1

Column: pcbi.1010761.s009.xlsx-Fib_GEMs-V3602
Genes (14): ZNG1E, CORO7, ZNF707, GPM6B, B3GNT5, PLAUR, SLC39A10, ZNF256, SYT5, RBM14, CRABP2, ZSCAN18, SPOP, PRKAR2A

Column: pcbi.1010761.s009.xlsx-Fib_GEMs-V3603
Genes (18): PRKRIP1, SHPRH, TMEM229B, ARID4A, VPS18, CCNYL1, GAN, JAG2, TRAPPC5, MT2A, TRAPPC10, RUNX1T1, SWSAP1, AP1AR, CREM, CDH23, MRNIP, DNAJC5

Column: pcbi.1010761.s009.xlsx-Fib_GEMs-V3604
Genes (18): ZNF563, RABGAP1, JAG1, DUSP2, ERCC6L2, CABIN1, LASP1NB, LMTK2, ZYG11B, CNNM3, FGF7, ANTXR2, CAAP1, METTL17, CLCN7, RBM14, SNAPC4, INPP5F

Column: pcbi.1010761.s009.xlsx-Fib_GEMs-V3605
Genes (18): ENGASE, ITGB8, RAPGEF3, FOXP4, HIPK3, FKBP4, JAZF1, CA11, UCHL1, ENPP2, MTMR9, INPP4B, PHF2, TMEM200A, ADGRL4, UBE2W, LAIR1, SYNPO

Column: pcbi.1010761.s009.xlsx-Fib_GEMs-V3606
Genes (17): TOP2A, CTSS, CAMK1, ATXN7L2, GAS6, GDF11, DYNC1LI2, RBM12B, PIK3CD, KMT5C, TBP, TUBB6, IGIP, PDK3, PPIP5K2, ADPRH, ZMYND11

Column: pcbi.1010761.s009.xlsx-Fib_GEMs-V3607
Genes (16): TAB2, ATP5MGL, RETREG3, TRIM46, DUOX2, BACH1, ATM, STC1, ARMCX3, CCDC144A, TMEM45A, ZNF736, C2orf68, SCAF8, NTNG2, ZNF16

Column: pcbi.1010761.s009.xlsx-Fib_GEMs-V3608
Genes (16): CAPN12, SPTBN1, TSLIG3B, INAFM1, PLA2G2A, ID3, KPNA5, JUN, PMCH, LRIG2, TGFBR3, SERPING1, FEM1C, CDK6, ANO6, ARB2A

Column: pcbi.1010761.s009.xlsx-Fib_GEMs-V3609
Genes (17): WDR59, LYST, ZNF441, ALKBH6, TNFRSF21, SLC16A11, KRABD2, TTLL4, CENPW, SLC35E2B, LYNX1, BCKDHA, IL33, PPM1F, ZNF182, AMFR, OXR1

Column: pcbi.1010761.s009.xlsx-Fib_GEMs-V3610
Genes (17): REXO1, AGAP2, PFKFB3, STS, ZBED5, ASCC3, CRCT1, IGFBP2, NLRP1, BCAT1, ATP5MGL, ULK4, ALDOC, SLC25A20, MDFIC, CDK5R1, RAB24

Column: pcbi.1010761.s009.xlsx-Fib_GEMs-V3611
Genes (18): TYK2, TCTA, SYNPO, TMEM116, GPX1, CRABP2, ADGRL4, KCNK5, BTG2, CLSTN1, ZNF652, THSD1, ZBTB34, ABRAXAS1, OTUD7A, SLC2A3, EIF3C, MRPL53

Column: pcbi.1010761.s009.xlsx-Fib_GEMs-V3612
Genes (17): SUPT20H, ADAT2, HNMT, PKIB, ZNF780B, CCDC9, TUBA1C, PYGO2, CNOT6, AP1AR, DIRAS3, PLXDC2, TANGO6, TNFRSF9, IGFBP7, PPFIBP1, ZCCHC18

Column: pcbi.1010761.s009.xlsx-Fib_GEMs-V3613
Genes (18): TOM1, S100A4, RAB20, MFGE8, FAM221A, RABL2B, KCTD18, NEU3, PCNX1, MBOAT7, ALDH3A1, OLFML3, ARMCX5, CWC25, PRSS27, CCDC141, CD302, CCL23

Column: pcbi.1010761.s009.xlsx-Fib_GEMs-V3614
Genes (18): CCDC91, IQCB1, ZCWPW1, BLVRB, DRAXIN, UFL1, S1PR3, FBXO48, SYTL3, AZI2, ZNF561, ITGB4, NUAK2, DZIP3, TAFA2, TMEM273, ADARB1, IGHMBP2

Column: pcbi.1010761.s009.xlsx-Fib_GEMs-V3615
Genes (18): SAA2, TRIM4, FRYL, DPYD, CLDN15, TIGD7, ARSA, VAMP1, RIN2, QRSL1, PNMA5, DMKN, USP51, SCAF8, ECD, ARMCX4, CMTM4, SENP3

Column: pcbi.1010761.s009.xlsx-Fib_GEMs-V3616
Genes (14): MT1X, QRICH1, POLR3A, KPNA5, ANKH, ANKAR, DEPP1, ITPK1, FIZ1, FRAT2, S1PR1, PRMT2IP, RNF220, ZNF587

Column: pcbi.1010761.s009.xlsx-Fib_GEMs-V3617
Genes (17): ATOSA, PEX6, TNIP3, FANCA, SETD2, DENND6B, TNPO3, PRKX, USP28, SPG11, P4HTM, EAF1, MICAL2, B3GNT2, RHBDD1, AASDH, IL11

Column: pcbi.1010761.s009.xlsx-Fib_GEMs-V3618
Genes (16): RAB9A, ATAD2B, APOOL, SLC7A5, CEP250, UBR3, CACNA2D4, SCAMP1, SFT2D2, GPM6B, CDKN1C, GABARAPL1, RELL2, BTK, CIPC, SGF29

Column: pcbi.1010761.s009.xlsx-Fib_GEMs-V3619
Genes (16): BCKDHA, ISG15, SYS1, ABLIM1, LRRC27, CRTC1, ZNF529, CDKN2A, CNTRL, CSF3, ZBED5, SELENON, FRS3, REC8, CEBPB, MAST4

Column: pcbi.1010761.s009.xlsx-Fib_GEMs-V3620
Genes (18): FBXW7, RAB21, CST1, VRK3, TCHP, SYK, DOCK11, ZNF141, RNF38, LY6D, FCGR1A, KRT80, TRANK1, MS4A6A, EID2B, GARRE1, CCDC50, NFKB1

Column: pcbi.1010761.s009.xlsx-Fib_GEMs-V3621
Genes (14): NRL, ETV1, MANBA, AFAP1L2, EFNA1, WDR5B, ATP10D, CEP135, BRWD3, FNDC3A, CD81, KLHL36, CSF1, SLC43A1

Column: pcbi.1010761.s009.xlsx-Fib_GEMs-V3622
Genes (17): SNX30, NCOA2, BCAS1, FLOT2, SERINC5, TRAF3, PGGHG, TBX1, SLC43A1, POGK, PIAS3, PPP2R5A, EPHX2, CEP128, RHOB, PRICKLE4, SLC36A4

Column: pcbi.1010761.s009.xlsx-Fib_GEMs-V3623
Genes (15): HARBI1, EEIG2, SFRP2, TFRC, CD72, AGK, ABHD2, OXNAD1, CNKSR3, APOL1, OSTM1, CCDC14, TMEM140, HIP1R, NIPBL

Column: pcbi.1010761.s009.xlsx-Fib_GEMs-V3624
Genes (16): CORO7, STK36, RAP1GDS1, NIN, DUSP22, ZC3H4, RAMP1, TMEM143, RBM10, NABP1, TRMT10C, DEGS2, EPHA2, ZFX, FADS3, CBFA2T2

Column: pcbi.1010761.s009.xlsx-Fib_GEMs-V3625
Genes (17): KRT17, KLRD1, KCNN4, TRIM8, RFFL, INPP5F, TCFL5, ZBTB43, MT1X, B4GALT5, CXCL13, HAVCR2, ITPRIPL1, CNPPD1, SLAMF7, DDI2, AGO4

Column: pcbi.1010761.s009.xlsx-Fib_GEMs-V3626
Genes (15): AARSD1, CPSF2, CIPC, PLAT, SLC12A6, HBA1, VAMP4, PEX1, SKIC3, SLC9A8, PLAUR, CCDC82, ST3GAL1, ZNF136, GPCPD1

Column: pcbi.1010761.s009.xlsx-Fib_GEMs-V3627
Genes (18): GTF2H2, CYYR1, NMB, NBPF11, PRRT3, ZKSCAN2, ARL8A, KLF11, CAMK2D, TMEM33, GM2A, LMCD1, ODAPH, OSCAR, LRP3, COXFA4L2, RLN2, EP300

Column: pcbi.1010761.s009.xlsx-Fib_GEMs-V3628
Genes (15): ABCB7, TCP11L2, CSF3, RIC3, RNF170, SLK, PIK3C2A, SBF1, BTG1, TDO2, LMNB1, HMBOX1, RPAP2, USP6, TBC1D19

Column: pcbi.1010761.s009.xlsx-Fib_GEMs-V3629
Genes (19): NRDE2, TRIQK, CENPB, SPATA13, MDC1, UNC13D, CCSAP, TMEM127, ELK3, ANGPTL2, SAMD1, DUSP2, PPP1R35, ZBTB49, ZNF429, DHX8, CCNB1, FBXW8, AGO3

Column: pcbi.1010761.s009.xlsx-Fib_GEMs-V3630
Genes (17): AVL9, GTF2H2C, PCNX4, ISG20, CFH, SAMD1, TAF1A, CLCA2, AGA, KAT7, C11orf71, TTBK2, DNAJC16, MRPL1, CPNE2, SNX13, POU3F1

Column: pcbi.1010761.s009.xlsx-Fib_GEMs-V3631
Genes (16): ZNF345, ZNF512, SNX29, RNF216, SLC10A7, RREB1, ZNF780B, CCND1, ATP10A, TM4SF1, LAMB2, XPO7, CCDC126, TMEM181, MYH11, SCIMP

Column: pcbi.1010761.s009.xlsx-Fib_GEMs-V3632
Genes (18): SF3A2, UGGT1, DISC1, MIS18BP1, UGDH, NTRK1, HIPK1, EIF4E3, MATN2, UNC13D, EHMT1, PDE7A, ARSA, PTGR3, CALHM2, SP3, SGSH, ZSCAN5A

Column: pcbi.1010761.s009.xlsx-Fib_GEMs-V3633
Genes (19): SLC35E2B, ZBTB25, ZFAT, FAIM2, MAPK14, SLC16A3, SAP25, USP47, ASB1, LYPLAL1, ZCCHC24, TBPL1, SNX30, RALGPS2, IRF8, CPE, ZNF845, PDPR, FAM193B

Column: pcbi.1010761.s009.xlsx-Fib_GEMs-V3634
Genes (19): CSF1R, ZNF557, MGA, GPR155, NUP43, SNX13, MAPKAPK2, ZKSCAN1, VSIG1, RFXAP, SLC9A6, NMT2, PPP1R21, ZNF800, CDKN1A, GCLM, RBM10, TRIM11, FIG4

Column: pcbi.1010761.s009.xlsx-Fib_GEMs-V3635
Genes (16): SPHK1, LMCD1, STIM2, SPEN, H3C10, ATP2B4, GABPB2, VPS39, SPRR2E, C19orf38, MMP9, SPATA2L, LDB2, CCDC144A, ZNF569, MITF

Column: pcbi.1010761.s009.xlsx-Fib_GEMs-V3636
Genes (16): SCYL3, RAMP2, ADA, OXNAD1, NRDE2, HACD4, SETX, TK1, HNMT, MRPL10, KAT2B, SELE, PIBF1, ARL8B, ACP3, NUP50

Column: pcbi.1010761.s009.xlsx-Fib_GEMs-V3637
Genes (16): TREM1, MRNIP, AMZ1, KMT2B, PELI2, IKZF5, FBXW8, CEP350, CCDC97, APMAP, C3orf38, PNMA5, ZNF142, CNNM2, PCID2, MICAL3

Column: pcbi.1010761.s009.xlsx-Fib_GEMs-V3638
Genes (17): LCAT, DUSP4, AP1G2, AGFG2, HNRNPUL2, TMEM209, ARHGEF26, PPP3R1, EBI3, FOXO3, CLDN15, LIPE, PIAS2, ETNK1, ASB1, TBC1D4, MEF2A

Column: pcbi.1010761.s009.xlsx-Fib_GEMs-V3639
Genes (18): LILRB3, DOK3, ZNF680, PRKX, ZNF28, ZBTB48, GTF2H2, LRBA, PLCG2, PDE7A, NCALD, ZNF740, CYTL1, TRAPPC14, AP1G1, TAF6L, KDM3B, AKR1C1

Column: pcbi.1010761.s009.xlsx-Fib_GEMs-V3640
Genes (15): RRAS2, MTHFR, ULK2, GNB5, NPEPL1, XYLT1, AVL9, SEMA3C, NISCH, DIP2A, IFITM10, TRIM52, MLLT6, RFX1, AGAP9

Column: pcbi.1010761.s009.xlsx-Fib_GEMs-V3641
Genes (17): ZNF48, RBKS, LYSMD3, LY86, CES2, PURB, KCNA3, TUT7, NRP1, MICAL3, CCDC97, CHSY1, HSPBAP1, TNRC6C, INTS8, NSUN6, TMTC1

Column: pcbi.1010761.s009.xlsx-Fib_GEMs-V3642
Genes (18): INTS15, APMAP, DIP2A, F2R, NOMO3, OSBPL11, RGS16, PCNX1, ATP7A, ACYP2, FANCA, ZBTB33, ITGB2, PAFAH2, B3GAT2, CST7, RGPD5, BRF1

Column: pcbi.1010761.s009.xlsx-Fib_GEMs-V3643
Genes (17): SIRAL2, SDC4, ZNF682, ZNF587, GPR137B, ADCY4, ZNF546, TRIM73, GJA4, STAP1, SOCS5, SLC15A4, NFATC1, SGK3, BCL6, THSD1, ZNF567

Column: pcbi.1010761.s009.xlsx-Fib_GEMs-V3644
Genes (18): EMP2, YPEL4, BACH2, ELF3, ACAA2, NAGA, CD300A, OXNAD1, UBXN2A, SHROOM1, SPINK6, PCNX1, ZNF222, ZFP82, ATG2A, TSC1, TACC3, MBTPS1

Column: pcbi.1010761.s009.xlsx-Fib_GEMs-V3645
Genes (16): NNT, CD19, FAM76A, IL1R1, CARF, KLK5, ZNF276, RAB13, CARNMT1, ICAM1, PFKFB3, SAXO6, SLC43A2, FN1, PPP3CB, CWC22

Column: pcbi.1010761.s009.xlsx-Fib_GEMs-V3646
Genes (14): TAOK1, SAMD4B, CENPV, CD93, KCNN4, INTS3, MOB1B, SEMA3B, CST3, KCTD2, SLC2A1, CSNK2A2, EMP2, CES4A

Column: pcbi.1010761.s009.xlsx-Fib_GEMs-V3647
Genes (18): SELENOO, ZNF26, RPL7, POSTN, ZFYVE28, FUT4, MPRIP, KICS2, ZC3H8, KIAA0930, PTHLH, CLEC2D, ZNF419, SH2D2A, CAPN3, FILIP1L, DUOX2, SIPA1L3

Column: pcbi.1010761.s009.xlsx-Fib_GEMs-V3648
Genes (17): AKR1B10, SLC16A7, SPATA2L, PKHD1L1, DLEU7, PI16, DOCK11, TNRC6C, HIPK2, PHF21A, XPNPEP3, ZNF844, WDR54, CHD8, UBE2G2, ZNF786, TESC

Column: pcbi.1010761.s009.xlsx-Fib_GEMs-V3649
Genes (17): CRLF3, KLHL27, RPL3, AP3S2, MARCKSL1, THAP7, MSL1, SLC25A36, ZNF587B, HUS1B, PTCD3, MAN2A2, MT1H, LGALS2, LPCAT1, FAM184B, TMEM182

Column: pcbi.1010761.s009.xlsx-Fib_GEMs-V3650
Genes (16): NLRP1, HSD17B7, SNX14, ZNF41, SCYL2, C11orf71, TMEM80, MED29, TDRD7, PGBD4, MICAL2, PANK2, SH2B1, AKAP7, TAS2R14, HSPBAP1

Column: pcbi.1010761.s009.xlsx-Fib_GEMs-V3651
Genes (18): NRAS, AMN1, RPTOR, ZNF821, ACAT1, OPN3, TRMT6, CUL4A, ZSCAN26, FKBP4, GON4L, HOXD8, UTY, ZNF701, HOXB2, USP11, NBPF10, USP49

Column: pcbi.1010761.s009.xlsx-Fib_GEMs-V3652
Genes (14): HOMER1, SPMIP4, NUMA1, RANBP9, NCDN, KIF13B, CDK5R1, DHRS1, DEGS2, CCDC28A, PCID2, GJB6, ABHD15, SETD2

Column: pcbi.1010761.s009.xlsx-Fib_GEMs-V3653
Genes (17): NFATC2, PPP1R3D, ST8SIA4, ZNF792, KLF11, PREPL, SLC7A5, SYNJ1, SACM1L, HIPK1, ARMH3, PIK3R1, SMPD1, ZNF280C, ZNF836, ITGB6, RBM41

Column: pcbi.1010761.s009.xlsx-Fib_GEMs-V3654
Genes (17): TNK2, FAM167B, FAM53C, PTN, C2, ARSG, WDTC1, COCH, GPRIN3, ZNF429, TRIM23, PDE4DIP, TEPSIN, TSGA10, TTC39B, OSBPL5, EPG5

Column: pcbi.1010761.s009.xlsx-Fib_GEMs-V3655
Genes (17): MTMR10, ZNF646, TRANK1, FAM217B, ANGPTL4, DIPK2A, IGFBP5, PAQR7, TFDP2, KRT8, BEX5, TMEM60, DYSF, MAN1C1, DHRS1, XKR8, IL6

Column: pcbi.1010761.s009.xlsx-Fib_GEMs-V3656
Genes (15): CTSB, STX12, UBR1, HEATR1, FUT8, IDNK, ORAI2, SLC35E3, SPSB2, PIGA, ZBTB41, TIFA, CXCL14, CUL3, SNX14

Column: pcbi.1010761.s009.xlsx-Fib_GEMs-V3657
Genes (14): CEP170, TAF13, TPP2, COQ10A, TTC38, NRP1, APOBEC3D, TNFSF15, SLC25A37, KDM3A, C2orf69, EMCN, STX1A, RFX3

Column: pcbi.1010761.s009.xlsx-Fib_GEMs-V3658
Genes (17): GOLGA4, RIGI, RPRD1B, COL18A1, SIMC1, CLEC11A, TBC1D31, ZNF148, TAPT1, PRSS8, SPG11, ZDHHC21, ZBTB43, BCLAF3, PTPRE, TRMT1, OSBPL10

Column: pcbi.1010761.s009.xlsx-Fib_GEMs-V3659
Genes (16): ZNF628, CKAP4, KCNK6, PROX1, MIGA2, CPNE2, SPRR3, AP2B1, MAGT1, OTULINL, C5orf22, ZNF646, MXRA8, ARK2N, FRYL, ARHGEF6

Column: pcbi.1010761.s009.xlsx-Fib_GEMs-V3660
Genes (17): CNBD2, UBE2S, SERAC1, TAF8, PXYLP1, CD248, MTUS1, CSGALNACT2, NSF, ANKRD36B, NBPF9, MTMR1, CHRNB1, SAMD8, IDE, EXTL3, LINS1

Column: pcbi.1010761.s009.xlsx-Fib_GEMs-V3661
Genes (19): AHR, PGAP6, FAM184A, MATK, TOB2, AGR2, FGFR1, SKIC3, KDM2B, ACTN1, RAB37, ATE1, EME2, CCDC97, CCDC57, DCP1B, NFKBIB, GTF2H2C, PARP16

Column: pcbi.1010761.s009.xlsx-Fib_GEMs-V3662
Genes (18): ZSWIM9, LRP3, NRL, MAFF, ZNF510, MTA2, TUBB2B, TOB2, FBXO44, RPS6KA3, SETD1B, CATSPER2, LMNA, PPIP5K2, SKIC2, TMPRSS2, SERPINB5, PHF6

Column: pcbi.1010761.s009.xlsx-Fib_GEMs-V3663
Genes (16): RCOR1, THRA, APAF1, PCGF3, TUBD1, MPZL3, ZNF142, MRGPRF, IGSF8, ZNF76, LGALS8, SUSD1, LMBRD2, SFRP4, C1orf174, HSH2D

Column: pcbi.1010761.s009.xlsx-Fib_GEMs-V3664
Genes (17): TCN2, CAPS, STYX, GAS1, EVI5, UBE2W, ACADSB, AQR, NFKBIB, NUDT7, LAG3, DGKE, UNC119, ZNF410, EEF1G, WDR6, DHX8

Column: pcbi.1010761.s009.xlsx-Fib_GEMs-V3665
Genes (17): FRAT2, UBR2, COL4A1, SMARCD3, ARL17A, ZNF600, NSMAF, FRMD8, ABCA5, PRR5L, C1orf174, ZNF738, HSP90AA1, ZDHHC18, PABIR2, IL21R, VPS26B

Column: pcbi.1010761.s009.xlsx-Fib_GEMs-V3666
Genes (17): NBPF9, TMEM88, KCTD7, GATAD2B, MFSD11, MBD3, RPS6KC1, CRADD, GATAD1, PDE7B, ETV6, ABRAXAS1, MED15, WDR44, TNFSF13B, GALNT2, PHKG2

Column: pcbi.1010761.s009.xlsx-Fib_GEMs-V3667
Genes (19): COL17A1, TIRAP, MCM9, MON2, AUTS2, COCH, BHLHE40, EMP1, SLC60A2, CSF2RA, AGAP4, ING3, OXSR1, MED13L, GAPVD1, MLYCD, SYTL2, ADAMTS9, DENND11

Column: pcbi.1010761.s009.xlsx-Fib_GEMs-V3668
Genes (18): CTSK, KCTD2, AFAP1L2, LOXL2, DNAJC16, CDAN1, C3orf38, LAMB3, FXYD2, TMF1, RANBP6, RAD54L2, FAAP100, RNF14, MICAL2, CRTC1, EHBP1L1, LIN37

Column: pcbi.1010761.s009.xlsx-Fib_GEMs-V3669
Genes (18): TNFRSF21, TUBA1A, CPNE2, ARB2A, DRAXIN, CCSAP, ZNF274, TTF1, ZNF48, ATG16L2, ZNF865, DUSP16, ZNF320, SELENOM, RBM45, SETBP1, WNT5A, MYADM

Column: pcbi.1010761.s009.xlsx-Fib_GEMs-V3670
Genes (18): SDC2, TM4SF1, PI4KB, TRMT2B, SARDH, PPP1R3F, DCN, TMF1, TIMP2, ESCO1, SPAST, SHROOM1, IDNK, PRMT7, SMIM8, H2BC11, ZNF234, SYT11

Column: pcbi.1010761.s009.xlsx-Fib_GEMs-V3671
Genes (17): LAMP3, TSPAN1, TDRD9, DDHD2, SLA, ZHX3, CABIN1, ZNF829, MX2, KLHL28, SMC1A, SIRT1, CUL9, MIIP, KAT8, EGFL7, TBC1D4

Column: pcbi.1010761.s009.xlsx-Fib_GEMs-V3672
Genes (17): ETNK1, ZNF585A, RECK, PGAP3, ZNF117, BCOR, PAQR8, RBKS, AFTPH, CCSAP, LY6G5C, SULT1A3, ATF5, ABCB4, TCHP, PSEN1, THBS2

Column: pcbi.1010761.s009.xlsx-Fib_GEMs-V3673
Genes (12): EAF2, CYSRT1, UBR1, BTAF1, MAP1A, FBXO46, NFKBIB, ZNF583, STXBP2, MAP2K6, AGAP2, ZNF211

Column: pcbi.1010761.s009.xlsx-Fib_GEMs-V3674
Genes (15): ZNF382, DNAJC10, TANGO2, ALG11, PRMT2IP, PRDM1, CLEC11A, KAT8, GGT5, LETMD1, FHIP1B, WNT2, TNRC6A, FOXO4, TMED8

Column: pcbi.1010761.s009.xlsx-Fib_GEMs-V3675
Genes (16): DNAAF9, SGK3, TMEM60, ESYT2, CCNY, TARBP1, LRIG1, ZNF48, MS4A7, CCDC159, DIAPH2, GOLGA4, TRIM66, FYRD1, TTF1, CFAP410

Column: pcbi.1010761.s009.xlsx-Fib_GEMs-V3676
Genes (17): CCL19, ARHGAP11B, CTSZ, IGFBP4, TRAPPC14, MT1E, ANGPT2, TMEM192, PPTC7, SLC71A2, NPL, GADD45G, CCDC152, GAB1, CASD1, IGFBP3, CTDSPL2

Column: pcbi.1010761.s009.xlsx-Fib_GEMs-V3677
Genes (17): USP9Y, POLR1F, TCFL5, S100A6, SBF1, MAFF, ZNF500, FCHO1, DNMT3A, FAM110D, JHY, RHOT1, CEP295, TMEM60, LINS1, PPP1R9B, ZNF284

Column: pcbi.1010761.s009.xlsx-Fib_GEMs-V3678
Genes (16): POLH, MGRN1, H4C5, ZNF385D, HEXD, PPIC, STK39, ENC1, STAM2, ARHGAP1, TTC31, ATXN7L1, ZNF577, STRBP, LPAR2, HMOX1

Column: pcbi.1010761.s009.xlsx-Fib_GEMs-V3679
Genes (19): MTMR12, ALG11, CCR10, TNIP3, SIPA1L3, AREL1, HCFC2, RCBTB2, C11orf21, DUSP1, ZNF626, ZNF793, SEC16A, SLC25A20, LAMA4, NOP9, WDR89, GAK, SMAD3

Column: pcbi.1010761.s009.xlsx-Fib_GEMs-V3680
Genes (17): NINL, GIMAP8, GPATCH1, STX11, CDK5R1, PTCH1, SP2, MCM5, NMT2, COL12A1, ZDHHC17, MLLT6, URGCP, HSF4, PTX3, USP20, SMARCA2

Column: pcbi.1010761.s009.xlsx-Fib_GEMs-V3681
Genes (17): CMTR1, AMN1, SYTL2, MED29, GSR, ZNF417, GATAD1, TTC9, PRELP, SEMA4A, ZNF212, PDE4D, FAM53B, ACTA1, CD248, ATP2A3, ZNF550
